Source: Rummagene, which extracts columns of genes from supplementary tables. Genes are given as human symbols even where the study used another organism, and not in the table's order.

Genes (9): UGP2 MANF SYNPO SHC1 ITGB2 EFEMP1 GAPDH TC2N SLAMF8
Column: jhc-9-389.nxml--Gene
Caption: an ABI 7500 RT-PCR system (Applied Biosystems, Carlsbad, CA). Primer sequences are listed in **Table 1**  The Primer Sequences (Human)SHC1SLAMF8IL-32ITGB2MANFTC2NSYNPOUGP2EFEMP1GAPDH

Paper: PMC9112460
